Paper: PMC7746730
Source: Rummagene, which extracts columns of genes from supplementary tables. Genes are given as human symbols even where the study used another organism, and not in the table's order.

Column: 41598_2020_Article_79030.nxml--Developmental_stage; 41598_2020_Article_79030.nxml--Unnamed_3
Caption: candidate reference gene and genes with a lower M-value (below the threshold value of **1**)  Ranking of candidate reference genesM-valueACTUBCαTUBHSP70EF1αRPS18GAPDHATPaseHSP60GST
Genes (6): DNAH8, GAPDH, HSPA1A, HSPD1, RPS18, UBC
